Source: Rummagene, which extracts columns of genes from supplementary tables. Genes are given as human symbols even where the study used another organism, and not in the table's order.

Genes (6): DLK1, DPP4, ICAM1, IGFBP3, IGFBP4, SERPINE1
Column: 41598_2023_Article_45472.nxml--Antibody_array
Caption: array analysis, we chose proteins for which the spot density for DEG was ≥ **2**  Proteins for which the spot densities of DEG were two times or greater those of CONT and PRESAdiponectinFGF-1IGFBP-2dTIMP-4TYMP

Paper: PMC10600228
